Paper: PMC6629004
Gene lists read by software from the paper's tables and supplementary files (Rummagene). Names were converted to human gene symbols, whatever the organism studied; row order is not kept.

Column: aging-11-102047-s002.xlsx-S8_Tabl-gName
Caption: the CNVcor and METcor genes in the three subtypes (Figure 2C, 2D, Figure S4, **Table S4**)
Genes (260): HSP90AA1 WARS1 PEX5 DDR2 SETD3 KRAS CWC25 UBE2L6 EXOC6B PARP11 PPP1R13L ZNF780B SIRT2 UBE2Q2 SLC7A1 TAF13 ITFG2 NRBF2 CSTF3 BCAS2 PPARA PXN SLC38A1 LRP6 DCUN1D5 NDRG3 NLE1 WASF2 GRAMD1A GRIK5 WDTC1 FAM222B RECQL RFFL PPP2R5C GGCX SYMPK PRR12 CLEC16A TPRKB SSH1 TIMM8B ZNF792 CREBL2 SNRPD3 PPFIBP1 CMAS MARVELD1 LYRM1 CEP89 ST7L CMTM4 RYR1 AHDC1 IL27RA DERL3 PSMA5 INTS13 P2RY6 PGPEP1 NDUFV2 MED21 SNRPA1 LASP1 HSPA12B AKAP11 ELL TSPAN9 P3H3 DUSP16 FLOT2 CILP LPCAT3 EVL UBN1 AEBP2 PIP4K2B LIG3 PHLDB3 LTBP1 GSKIP HSBP1 CRTC1 ZNF565 SALL2 ZCCHC24 TRPT1 RIN1 COX20 PKD1 TTC9 MBD2 PPL GGT7 GLIS2 ARHGAP23 WDR25 ANKRD13A ELAC1 RAB34 LUZP1 EIF5 FGFR1OP2 SNED1 C2CD5 SLIRP ERC1 RIN2 ORMDL1 H6PD YY1 DMPK TCF12 RB1 TRIP11 TEAD1 LDHB TRPV4 ADIPOR2 WNT9A JTB EML2 ZBTB4 SPEN PYGB IRS1 SVIP RAI1 RPRD1B UBB AGAP1 HERC1 PPP4R3A AGFG1 MRPL46 REEP3 TM7SF3 RAB12 PHF12 NAA38 URI1 MRTFA FKBP10 LPIN3 FBXO6 USP28 PLEKHF1 MYPOP GRAMD4 STRAP GBP2 MRPL17 LRRC28 GDPGP1 IL18BP CWC15 AXL SUFU TMED10 TNFSF13B NEK8 MTCL2 RCN2 BCL2L11 KMT2B MARK3 MEGF8 SHKBP1 TDP1 RAD52 SUPT6H MRPL55 LATS2 PSMC1 LMO4 POLR3H TPCN1 RASSF8 TRAPPC10 AP2A1 GBP1 EPHB2 FBL IFI27L2 AKT2 LRFN3 KLHL42 UBXN2A ZNF8 GNG5 APMAP LRFN1 BLTP2 ZNF511 TRIM69 ZHX3 BORCS5 ERBB2 GPC1 SOCS5 SOCS7 MED1 GOLGA5 EMP2 FBXO22 DAAM1 NUAK1 ZC3H14 VRK1 DGLUCY OPA3 THEMIS2 TMEM38A FOXJ2 GTF2F2 RAP1A ARMC9 PGAP3 ANKRD27 MYL12B KLF13 ETNK1 PSMC4 SLC4A11 COQ6 NDUFB1 NT5DC3 SELENOS OGA ZSCAN29 CELSR1 UBR1 WNK1 SLC30A7 CCDC61 HIKESHI PAPOLA RTL6 PLEKHA5 PIK3CD IFI27L1 SNX29 MRPS35 CALM1 MYO18A NUMBL EMILIN1 DDX24 CPSF2 RALGAPB EZH1 ASAP3 MGA NUP35 MANSC1 ZNF574 ACYP1 ARHGEF1 HIBCH ATP23

Column: aging-11-102047-s002.xlsx-S9_Tabl-gName
Caption: the CNVcor and METcor genes in the three subtypes (Figure 2C, 2D, Figure S4, **Table S4**)
Genes (198): NRBF2 BLTP2 MRPL46 ZNF792 RALGAPB JTB PSMC4 ST7L CREBL2 DDX24 MED21 ERC1 SLC4A11 CELSR1 CD3E ANKRD13A IRS1 PGPEP1 LTBP1 CILP NUMBL SSH1 GLIS2 SERPINB1 GOLGA5 PPL DMPK TRIP11 ACYP1 GRIK5 PCYT1A DAAM1 EIF5 EMP2 IFI27L2 AKAP11 MRPL55 IL18BP SLC7A11 HSBP1 MYO18A PPP1R13L ASAP3 SLC38A1 CCL5 CEP89 ANKRD27 SLC7A1 ZNF574 RAI1 CPSF2 GTF2F2 FLOT2 RAB34 OGA LMO4 FGFR1OP2 NEK8 CSTF3 EPHB2 LRRC28 GNG5 HIBCH RECQL TMEM38A TRPV4 ZHX3 SOCS5 MARK3 ERBB2 PSMA5 UBL5 GBP2 RASSF8 DCUN1D5 THEMIS2 TPCN1 CLIP3 RFFL CMAS WARS1 PLEKHF1 BCAS2 LATS2 ORMDL1 ARID1B EVL IDO1 PPFIBP1 ARMC9 PYGB PARP11 SNW1 TNFSF13B RB1 PXN MYL12B UBB PEX5 EML2 ELL NLE1 C3orf38 RPRD1B WASF2 URI1 AXL LRFN3 HSPA12B TM7SF3 PLEKHA5 EZH1 HIKESHI PIP4K2B AGFG1 MANSC1 RAP1A ZC3H14 PHLDB3 COQ6 LDHB SUPT6H MRPS35 INTS13 SIT1 SUFU KRAS WDTC1 FBLN2 TCF12 PRMT5 UBR1 LMTK2 PHF12 CALM1 DGLUCY TPRKB IGF2R RAD52 SIRT2 LRP6 NDRG3 FOXJ2 ADIPOR2 CD3D PPARA OPA3 TSPAN9 ETNK1 NUAK1 NDUFV2 NUP35 TMED10 LASP1 LPCAT3 KMT2B UBXN2A TAF13 DSE GBP4 IFI27L1 EMILIN1 ZBED4 PAPOLA ZBTB4 P2RY6 FBXO6 TRAPPC10 P3H3 UBE2L6 AKT2 C2 MFAP4 FKBP10 CWC15 UBN1 LTBP3 RYR1 TIMM8B MBD2 YY1 DUSP16 MARVELD1 WNK1 BORCS5 APMAP H6PD ITFG2 MED1 PSMC1 CRTC1 DDR2 RCN2 FBL ZCCHC24 TDP1 GGCX RIN1

Column: aging-11-102047-s002.xlsx-S10_Tabl-gName
Caption: the CNVcor and METcor genes in the three subtypes (Figure 2C, 2D, Figure S4, **Table S4**)
Genes (80): TEK RAB3GAP1 LAMA4 LRBA LRRC28 CSMD2 GPCPD1 MNDA CD93 PEAK1 PLXNC1 RCBTB2 TTC38 ETS1 PTDSS1 ZFP64 SFMBT2 PALM2AKAP2 ACADSB INVS ZFC3H1 STAT4 TECTA RAPGEF1 SLC4A7 APP PRDM16 ADAMTS16 ZBTB24 VWA3A EDNRB EPHB2 NPAS4 RBBP7 B4GALT2 DIO3 VPS39 ITPR1 PTGIS GLT8D2 MEIS1 ITIH2 CTPS1 TTC13 C1orf116 SPEN NIBAN1 A1CF IL21R ACACA CCNE1 HECW1 SNRNP200 ZNF101 FRMPD1 NF1 SLC10A6 OVCH1 MTMR11 SCAF1 SLC14A2 ERMARD ATP9A TRNAU1AP CRHR1 GP2 A4GNT VSIG8 PCDH20 MRPS15 MAMLD1 XRN1 RPRD2 IGSF3 ATP9B MLH3 ZNF208 GSR KRT77 ADAMTS13
